Paper: PMC11600105
Source: Rummagene, which extracts columns of genes from supplementary tables. Genes are given as human symbols even where the study used another organism, and not in the table's order.

Column: fmed-11-1487531.nxml-Table_1-Antibody
Genes (7): TRPA1, TRPV1, GRPR, STAT3, IL6, TRPM8, JAK2
